Gene lists read by software from the paper's tables and supplementary files (Rummagene). Names were converted to human gene symbols, whatever the organism studied; row order is not kept.

Genes (19): ADRB2, ANXA1, CBL, CFTR, CHEK2, CREB1, CSF1R, ELK1, EPB42, FXYD1, GPR6, GPSM2, MBP, PHKA1, PTK6, REL, VASP, VTN, ZAP70
Column: v1.xml-Table_3-Abbreviation

Paper: PMC4096904
